Source: Rummagene, which extracts columns of genes from supplementary tables. Genes are given as human symbols even where the study used another organism, and not in the table's order.

Genes (38): BAIAP2, PRPSAP1, EXOC2, HOXC4, SYT7, PTPRF, ARIH1, CALU, VCAN, ATP8B2, NECAP1, ALDH2, GLUL, POFUT2, TPST2, ZBTB20, NDRG1, SAR1B, AP1G1, MACROD2, PPIF, TMEM126B, OSMR, SOCS7, SH3GLB1, EGLN2, NUCKS1, BLOC1S2, HNRNPA1, CANX, MCL1, DFFB, FKBP14, RIMOC1, ZC3H4, ACACA, TMEM43, EXOC7
Column: 12967_2022_3295_MOESM1_ESM.docx-2-Gene
Caption: may indicate a more intricate function during adipogenic differentiation. Twenty-four DEGs, including ACACA, ALDH2, AP**1**  Additional file 1: Table S1. Gene ontology and KEGG pathway analysis of DEGs associated with aberrant miRNA between early stage and late stage samples. Table S2. Gene ontology and KEGG pathway analysis of DEGs associated with aberrant DNA methylation between early stage and late stage samples. Table S3. DEGs associated with both specific miRNA and DNA methylation CpG sites between early and late stage. Figure S1. Transcription factors predicted for hub genes HNRNPA1,PPIF and MCL1 (2 transcription factors per gene

Paper: PMC8845261
